Paper: PMC4958736
Gene lists read by software from the paper's tables and supplementary files (Rummagene). Names were converted to human gene symbols, whatever the organism studied; row order is not kept.

Column: CJP2-2-154-s006.docx-0-Table_1_Antibody_panel_for_polychromatic_flow_cytometry_1
Caption: Table S1. Antibody panel for polychromatic flow cytometry  Click here for additional data file
Genes (7): NCAM1, PTPRC, CD8A, CD4, CCR7, CD14, CD163
